Paper: PMC5517040 (part 3 of 40)
Gene lists read by software from the paper's tables and supplementary files (Rummagene). Names were converted to human gene symbols, whatever the organism studied; row order is not kept.

Column: pcbi.1005633.s004.xlsx-Table_S2-Unnamed_176
Caption: different, e.g., there were 1553 sDNB genes for adult s7, 696 for adult s5 (**S2 Table**)  sDNB and early-warning signals based on single sample.(XLSX)  Click here for additional data file
Genes (9): OTC, FGF13, SKP2, PRR16, IFI44L, RPS9, STAT2, TBCC, UBE2L6

Column: pcbi.1005633.s004.xlsx-Table_S2-Unnamed_177
Caption: different, e.g., there were 1553 sDNB genes for adult s7, 696 for adult s5 (**S2 Table**)  sDNB and early-warning signals based on single sample.(XLSX)  Click here for additional data file
Genes (9): NUSAP1, TIMP3, RNF32, TMEM50B, ERO1A, IFI35, CLIC1, COX5B, TAP1

Column: pcbi.1005633.s004.xlsx-Table_S2-Unnamed_178
Caption: different, e.g., there were 1553 sDNB genes for adult s7, 696 for adult s5 (**S2 Table**)  sDNB and early-warning signals based on single sample.(XLSX)  Click here for additional data file
Genes (9): H3C4, COX6C, PLA2G15, AP1S2, DNAJC1, SHFL, SP100, AKAP7, CCRL2

Column: pcbi.1005633.s004.xlsx-Table_S2-Unnamed_179
Caption: different, e.g., there were 1553 sDNB genes for adult s7, 696 for adult s5 (**S2 Table**)  sDNB and early-warning signals based on single sample.(XLSX)  Click here for additional data file
Genes (9): ZFY, GTPBP1, NAGK, TFF1, ADGRG6, MX2, CD46, RAB29, IFIT3

Column: pcbi.1005633.s004.xlsx-Table_S2-Unnamed_180
Caption: different, e.g., there were 1553 sDNB genes for adult s7, 696 for adult s5 (**S2 Table**)  sDNB and early-warning signals based on single sample.(XLSX)  Click here for additional data file
Genes (9): TMEM62, SLC7A7, P2RY14, RCAN1, OAS2, SLC43A3, PFDN4, BTRC, TMX1

Column: pcbi.1005633.s004.xlsx-Table_S2-Unnamed_181
Caption: different, e.g., there were 1553 sDNB genes for adult s7, 696 for adult s5 (**S2 Table**)  sDNB and early-warning signals based on single sample.(XLSX)  Click here for additional data file
Genes (9): IFIT5, TOR1B, TUBA1A, AIM2, SP110, NPC2, FBN1, PRRG4, MTMR11

Column: pcbi.1005633.s004.xlsx-Table_S2-Unnamed_182
Caption: different, e.g., there were 1553 sDNB genes for adult s7, 696 for adult s5 (**S2 Table**)  sDNB and early-warning signals based on single sample.(XLSX)  Click here for additional data file
Genes (9): IL1B, SP140, RPL30, DELE1, MAP3K5, ARK2N, ACOT9, ENSA, SALL1

Column: pcbi.1005633.s004.xlsx-Table_S2-Unnamed_183
Caption: different, e.g., there were 1553 sDNB genes for adult s7, 696 for adult s5 (**S2 Table**)  sDNB and early-warning signals based on single sample.(XLSX)  Click here for additional data file
Genes (9): PTP4A2, CLIC1, SLC2A6, EEF1A2, CKB, STAT1, ZNF253, TPRKB, UTS2

Column: pcbi.1005633.s004.xlsx-Table_S2-Unnamed_184
Caption: different, e.g., there were 1553 sDNB genes for adult s7, 696 for adult s5 (**S2 Table**)  sDNB and early-warning signals based on single sample.(XLSX)  Click here for additional data file
Genes (9): TMEM255A, RPS21, DDAH1, IRF5, TMEM123, UBE2L6, RAP1GAP, TOR4A, GRB2

Column: pcbi.1005633.s004.xlsx-Table_S2-Unnamed_185
Caption: different, e.g., there were 1553 sDNB genes for adult s7, 696 for adult s5 (**S2 Table**)  sDNB and early-warning signals based on single sample.(XLSX)  Click here for additional data file
Genes (9): PARP12, EIF2AK2, RIGI, USP25, MRPL11, SHFL, TMEM185B, LTBR, KRT18

Column: pcbi.1005633.s004.xlsx-Table_S2-Unnamed_186
Caption: different, e.g., there were 1553 sDNB genes for adult s7, 696 for adult s5 (**S2 Table**)  sDNB and early-warning signals based on single sample.(XLSX)  Click here for additional data file
Genes (9): GCNT1, TOP1, RAB20, STIMATE, POSTN, OBSL1, PSMB9, PA2G4, XAF1

Column: pcbi.1005633.s004.xlsx-Table_S2-Unnamed_187
Caption: different, e.g., there were 1553 sDNB genes for adult s7, 696 for adult s5 (**S2 Table**)  sDNB and early-warning signals based on single sample.(XLSX)  Click here for additional data file
Genes (9): GATA6, C3AR1, TNFAIP6, TM9SF1, AIM2, NUDT15, IRF7, RCAN1, HNMT

Column: pcbi.1005633.s004.xlsx-Table_S2-Unnamed_188
Caption: different, e.g., there were 1553 sDNB genes for adult s7, 696 for adult s5 (**S2 Table**)  sDNB and early-warning signals based on single sample.(XLSX)  Click here for additional data file
Genes (9): CMTR1, IRF2, MTHFD2, HES1, LMNB1, TMT1A, XIAP, VAMP3, TMOD2

Column: pcbi.1005633.s004.xlsx-Table_S2-Unnamed_189
Caption: different, e.g., there were 1553 sDNB genes for adult s7, 696 for adult s5 (**S2 Table**)  sDNB and early-warning signals based on single sample.(XLSX)  Click here for additional data file
Genes (9): CTSL, GSDME, CASP1, CD38, APOL2, SLC27A3, NIP7, DNAJC7, ATG7

Column: pcbi.1005633.s004.xlsx-Table_S2-Unnamed_190
Caption: different, e.g., there were 1553 sDNB genes for adult s7, 696 for adult s5 (**S2 Table**)  sDNB and early-warning signals based on single sample.(XLSX)  Click here for additional data file
Genes (9): COL15A1, USP25, SLC25A28, NUDT2, RPL27, KCNMB1, RIOK3, EDEM2, TAP2

Column: pcbi.1005633.s004.xlsx-Table_S2-Unnamed_191
Caption: different, e.g., there were 1553 sDNB genes for adult s7, 696 for adult s5 (**S2 Table**)  sDNB and early-warning signals based on single sample.(XLSX)  Click here for additional data file
Genes (9): TMX1, ENTPD1, PDE4B, XAF1, DEGS1, CAV1, MAP2K6, TMEM50B, MS4A4A

Column: pcbi.1005633.s004.xlsx-Table_S2-Unnamed_192
Caption: different, e.g., there were 1553 sDNB genes for adult s7, 696 for adult s5 (**S2 Table**)  sDNB and early-warning signals based on single sample.(XLSX)  Click here for additional data file
Genes (9): PRKAG2, SPATS2L, CD300C, RAB33B, NFKBIE, RPL4, PRPF40A, DHCR7, MX1

Column: pcbi.1005633.s004.xlsx-Table_S2-Unnamed_193
Caption: different, e.g., there were 1553 sDNB genes for adult s7, 696 for adult s5 (**S2 Table**)  sDNB and early-warning signals based on single sample.(XLSX)  Click here for additional data file
Genes (9): PLSCR1, ZNF654, UBFD1, LILRA1, ACAT1, OR2H1, PRPF39, RAB32, BLVRA

Column: pcbi.1005633.s004.xlsx-Table_S2-Unnamed_194
Caption: different, e.g., there were 1553 sDNB genes for adult s7, 696 for adult s5 (**S2 Table**)  sDNB and early-warning signals based on single sample.(XLSX)  Click here for additional data file
Genes (9): MOB1A, CSTA, ARHGEF10L, DUSP6, PEG10, PRDM1, IFIH1, GHR, SHFL

Column: pcbi.1005633.s004.xlsx-Table_S2-Unnamed_195
Caption: different, e.g., there were 1553 sDNB genes for adult s7, 696 for adult s5 (**S2 Table**)  sDNB and early-warning signals based on single sample.(XLSX)  Click here for additional data file
Genes (9): NME1, CASP5, TMEM165, APOL1, KCTD12, MAN1A1, MRPS18A, TOP1, GSDMD

Column: pcbi.1005633.s004.xlsx-Table_S2-Unnamed_196
Caption: different, e.g., there were 1553 sDNB genes for adult s7, 696 for adult s5 (**S2 Table**)  sDNB and early-warning signals based on single sample.(XLSX)  Click here for additional data file
Genes (9): LAMTOR2, P2RY14, CASP5, IL1RN, MEX3D, FOLR1, TANK, CARMIL1, WASHC4

Column: pcbi.1005633.s004.xlsx-Table_S2-Unnamed_197
Caption: different, e.g., there were 1553 sDNB genes for adult s7, 696 for adult s5 (**S2 Table**)  sDNB and early-warning signals based on single sample.(XLSX)  Click here for additional data file
Genes (9): NOD1, ZIC3, SPATS2L, OLFML2B, IDH2, SPAG4, RTCB, RPL36AL, RAB33B

Column: pcbi.1005633.s004.xlsx-Table_S2-Unnamed_198
Caption: different, e.g., there were 1553 sDNB genes for adult s7, 696 for adult s5 (**S2 Table**)  sDNB and early-warning signals based on single sample.(XLSX)  Click here for additional data file
Genes (8): SCARB2, MEOX2, CD46, BLVRA, TCEAL9, TOR1B, GLTP, RALB

Column: pcbi.1005633.s004.xlsx-Table_S2-Unnamed_199
Caption: different, e.g., there were 1553 sDNB genes for adult s7, 696 for adult s5 (**S2 Table**)  sDNB and early-warning signals based on single sample.(XLSX)  Click here for additional data file
Genes (9): MT2A, MLANA, SSNA1, CHML, CERT1, MRPL42, QKI, ESRP1, GBP2

Column: pcbi.1005633.s004.xlsx-Table_S2-Unnamed_200
Caption: different, e.g., there were 1553 sDNB genes for adult s7, 696 for adult s5 (**S2 Table**)  sDNB and early-warning signals based on single sample.(XLSX)  Click here for additional data file
Genes (9): IFIT3, WSB1, SAMD9, TM9SF1, NRG1, LMAN1, XAF1, SORT1, ATF2

Column: pcbi.1005633.s004.xlsx-Table_S2-Unnamed_201
Caption: different, e.g., there were 1553 sDNB genes for adult s7, 696 for adult s5 (**S2 Table**)  sDNB and early-warning signals based on single sample.(XLSX)  Click here for additional data file
Genes (9): RP2, SP140, ERGIC2, ERLIN1, TLK2, FGF13, ISG20, SNRPD2, CD86

Column: pcbi.1005633.s004.xlsx-Table_S2-Unnamed_202
Caption: different, e.g., there were 1553 sDNB genes for adult s7, 696 for adult s5 (**S2 Table**)  sDNB and early-warning signals based on single sample.(XLSX)  Click here for additional data file
Genes (9): PHF11, FUT4, NT5C2, STAG2, WSB2, CSRP2, APOL1, RREB1, TSPAN8

Column: pcbi.1005633.s004.xlsx-Table_S2-Unnamed_203
Caption: different, e.g., there were 1553 sDNB genes for adult s7, 696 for adult s5 (**S2 Table**)  sDNB and early-warning signals based on single sample.(XLSX)  Click here for additional data file
Genes (9): IGFBP1, CDC27, NLK, TENT5A, TAX1BP1, CREB5, PIGK, TRIM21, MICU1

Column: pcbi.1005633.s004.xlsx-Table_S2-Unnamed_204
Caption: different, e.g., there were 1553 sDNB genes for adult s7, 696 for adult s5 (**S2 Table**)  sDNB and early-warning signals based on single sample.(XLSX)  Click here for additional data file
Genes (9): PLAUR, ANXA1, MT1X, ZNF136, DTYMK, S100A9, ERLIN1, RSAD2, ZNF442

Column: pcbi.1005633.s004.xlsx-Table_S2-Unnamed_205
Caption: different, e.g., there were 1553 sDNB genes for adult s7, 696 for adult s5 (**S2 Table**)  sDNB and early-warning signals based on single sample.(XLSX)  Click here for additional data file
Genes (9): PDP1, TOMM7, RPA3, ECI1, STX17, DUSP3, PHF11, NSL1, RYR2

Column: pcbi.1005633.s004.xlsx-Table_S2-Unnamed_206
Caption: different, e.g., there were 1553 sDNB genes for adult s7, 696 for adult s5 (**S2 Table**)  sDNB and early-warning signals based on single sample.(XLSX)  Click here for additional data file
Genes (9): MX2, DAPP1, ISG15, RDX, SHFL, ZNF552, DDX60, SMARCD3, FKBP15

Column: pcbi.1005633.s004.xlsx-Table_S2-Unnamed_207
Caption: different, e.g., there were 1553 sDNB genes for adult s7, 696 for adult s5 (**S2 Table**)  sDNB and early-warning signals based on single sample.(XLSX)  Click here for additional data file
Genes (8): ASB4, PPP1R11, DUSP5, IRF7, HERC5, APOBEC3G, ZBTB33, SIK1

Column: pcbi.1005633.s004.xlsx-Table_S2-Unnamed_208
Caption: different, e.g., there were 1553 sDNB genes for adult s7, 696 for adult s5 (**S2 Table**)  sDNB and early-warning signals based on single sample.(XLSX)  Click here for additional data file
Genes (9): DBI, RBBP8, ENSA, ACSS3, BLVRA, TRIM21, NBN, PSMA2, RHOBTB3

Column: pcbi.1005633.s004.xlsx-Table_S2-Unnamed_209
Caption: different, e.g., there were 1553 sDNB genes for adult s7, 696 for adult s5 (**S2 Table**)  sDNB and early-warning signals based on single sample.(XLSX)  Click here for additional data file
Genes (9): NAP1L4, TDRD7, ISG15, RSAD2, SNRPD2, VRK2, TMEM45A, PRDM1, CNP

Column: pcbi.1005633.s004.xlsx-Table_S2-Unnamed_210
Caption: different, e.g., there were 1553 sDNB genes for adult s7, 696 for adult s5 (**S2 Table**)  sDNB and early-warning signals based on single sample.(XLSX)  Click here for additional data file
Genes (9): DST, P2RY2, NT5C2, MAGT1, ZNF672, COMMD8, PHACTR2, ILK, IFI35

Column: pcbi.1005633.s004.xlsx-Table_S2-Unnamed_211
Caption: different, e.g., there were 1553 sDNB genes for adult s7, 696 for adult s5 (**S2 Table**)  sDNB and early-warning signals based on single sample.(XLSX)  Click here for additional data file
Genes (9): PLCB1, IFI35, DUSP6, TFAM, FAU, PARP12, AZGP1, SAMD9, EFEMP1

Column: pcbi.1005633.s004.xlsx-Table_S2-Unnamed_212
Caption: different, e.g., there were 1553 sDNB genes for adult s7, 696 for adult s5 (**S2 Table**)  sDNB and early-warning signals based on single sample.(XLSX)  Click here for additional data file
Genes (9): PSMB9, PRDX2, ARG2, HRH4, TRIP13, PRKAG2, SUPT4H1, PBOV1, SERPINB9

Column: pcbi.1005633.s004.xlsx-Table_S2-Unnamed_213
Caption: different, e.g., there were 1553 sDNB genes for adult s7, 696 for adult s5 (**S2 Table**)  sDNB and early-warning signals based on single sample.(XLSX)  Click here for additional data file
Genes (9): MNX1, DUSP3, TRAT1, RBBP6, TMOD2, IFIT3, BATF3, EPB41L3, TNFAIP6

Column: pcbi.1005633.s004.xlsx-Table_S2-Unnamed_214
Caption: different, e.g., there were 1553 sDNB genes for adult s7, 696 for adult s5 (**S2 Table**)  sDNB and early-warning signals based on single sample.(XLSX)  Click here for additional data file
Genes (9): RBM12B, SCRT1, PCOLCE, SCN1A, APOL1, CMTR1, IL1RN, SSNA1, COQ7

Column: pcbi.1005633.s004.xlsx-Table_S2-Unnamed_215
Caption: different, e.g., there were 1553 sDNB genes for adult s7, 696 for adult s5 (**S2 Table**)  sDNB and early-warning signals based on single sample.(XLSX)  Click here for additional data file
Genes (9): IDH2, RIGI, SNX2, BYSL, MX1, SLC6A12, DDX60, DESI1, ANKFY1

Column: pcbi.1005633.s004.xlsx-Table_S2-Unnamed_216
Caption: different, e.g., there were 1553 sDNB genes for adult s7, 696 for adult s5 (**S2 Table**)  sDNB and early-warning signals based on single sample.(XLSX)  Click here for additional data file
Genes (9): TMOD2, KRT19, CDC40, PDE4B, SAMD9, EPHB2, RNASE2, TAP1, VPS53

Column: pcbi.1005633.s004.xlsx-Table_S2-Unnamed_217
Caption: different, e.g., there were 1553 sDNB genes for adult s7, 696 for adult s5 (**S2 Table**)  sDNB and early-warning signals based on single sample.(XLSX)  Click here for additional data file
Genes (9): HERC5, TOR1A, SLC27A3, AP1S2, BFAR, DNAJA2, DSP, RALB, KIAA0319L

Column: pcbi.1005633.s004.xlsx-Table_S2-Unnamed_218
Caption: different, e.g., there were 1553 sDNB genes for adult s7, 696 for adult s5 (**S2 Table**)  sDNB and early-warning signals based on single sample.(XLSX)  Click here for additional data file
Genes (9): SKA1, H3C3, TANK, CDK17, RNASE2, TLR1, PHACTR2, GADD45GIP1, SIGLEC1

Column: pcbi.1005633.s004.xlsx-Table_S2-Unnamed_219
Caption: different, e.g., there were 1553 sDNB genes for adult s7, 696 for adult s5 (**S2 Table**)  sDNB and early-warning signals based on single sample.(XLSX)  Click here for additional data file
Genes (9): SECTM1, ZNF410, PPP1R12A, SFRP1, GPD2, GCH1, AHSP, TXNL4B, PHLDA2

Column: pcbi.1005633.s004.xlsx-Table_S2-Unnamed_220
Caption: different, e.g., there were 1553 sDNB genes for adult s7, 696 for adult s5 (**S2 Table**)  sDNB and early-warning signals based on single sample.(XLSX)  Click here for additional data file
Genes (9): SKAP2, TMEM126B, SRGAP2, HIF1A, PDZRN3, ISG15, SAMD9, STK16, WSB2

Column: pcbi.1005633.s004.xlsx-Table_S2-Unnamed_221
Caption: different, e.g., there were 1553 sDNB genes for adult s7, 696 for adult s5 (**S2 Table**)  sDNB and early-warning signals based on single sample.(XLSX)  Click here for additional data file
Genes (9): SNRNP40, MT1G, TRIM26, UROD, TMEM255A, EIF1AY, ELAC1, NAGK, MFAP2

Column: pcbi.1005633.s004.xlsx-Table_S2-Unnamed_222
Caption: different, e.g., there were 1553 sDNB genes for adult s7, 696 for adult s5 (**S2 Table**)  sDNB and early-warning signals based on single sample.(XLSX)  Click here for additional data file
Genes (9): C1QA, QPRT, RTN4, PSMB8, TMEM158, LY96, GORASP1, SPATS2L, MRPL17

Column: pcbi.1005633.s004.xlsx-Table_S2-Unnamed_223
Caption: different, e.g., there were 1553 sDNB genes for adult s7, 696 for adult s5 (**S2 Table**)  sDNB and early-warning signals based on single sample.(XLSX)  Click here for additional data file
Genes (9): TCF4, KIF1C, ATP5MG, IDH2, BFAR, HERC6, SCG5, GM2A, GRK3

Column: pcbi.1005633.s004.xlsx-Table_S2-Unnamed_224
Caption: different, e.g., there were 1553 sDNB genes for adult s7, 696 for adult s5 (**S2 Table**)  sDNB and early-warning signals based on single sample.(XLSX)  Click here for additional data file
Genes (9): DVL1, ERBB3, CENPA, BCL2A1, NLK, SOD2, SERPING1, TBC1D8, MT1F

Column: pcbi.1005633.s004.xlsx-Table_S2-Unnamed_225
Caption: different, e.g., there were 1553 sDNB genes for adult s7, 696 for adult s5 (**S2 Table**)  sDNB and early-warning signals based on single sample.(XLSX)  Click here for additional data file
Genes (8): MT2A, PFDN6, ENTPD1, NRN1, ANXA3, NME5, CMTR1, RANBP1

Column: pcbi.1005633.s004.xlsx-Table_S2-Unnamed_226
Caption: different, e.g., there were 1553 sDNB genes for adult s7, 696 for adult s5 (**S2 Table**)  sDNB and early-warning signals based on single sample.(XLSX)  Click here for additional data file
Genes (9): COX7C, MARK3, CDK17, FSCN1, CDK18, UBE2W, TLR7, KLRB1, MT2A

Column: pcbi.1005633.s004.xlsx-Table_S2-Unnamed_227
Caption: different, e.g., there were 1553 sDNB genes for adult s7, 696 for adult s5 (**S2 Table**)  sDNB and early-warning signals based on single sample.(XLSX)  Click here for additional data file
Genes (9): NMI, SHFL, ASCL2, PLAUR, CACNA1A, SCNM1, ENAH, TNFAIP6, EIF4G3

Column: pcbi.1005633.s004.xlsx-Table_S2-Unnamed_228
Caption: different, e.g., there were 1553 sDNB genes for adult s7, 696 for adult s5 (**S2 Table**)  sDNB and early-warning signals based on single sample.(XLSX)  Click here for additional data file
Genes (9): CHCHD2, TRIM22, ALDH1A2, H3C3, HLA-DRA, OASL, DUSP3, IRF2, CNDP2

Column: pcbi.1005633.s004.xlsx-Table_S2-Unnamed_229
Caption: different, e.g., there were 1553 sDNB genes for adult s7, 696 for adult s5 (**S2 Table**)  sDNB and early-warning signals based on single sample.(XLSX)  Click here for additional data file
Genes (9): CD200, GSTK1, TMEM47, ENTPD1, SMCO4, FCGR3B, NBN, CD2AP, MOB4

Column: pcbi.1005633.s004.xlsx-Table_S2-Unnamed_230
Caption: different, e.g., there were 1553 sDNB genes for adult s7, 696 for adult s5 (**S2 Table**)  sDNB and early-warning signals based on single sample.(XLSX)  Click here for additional data file
Genes (9): GRIN2D, ADGRA2, CUL1, DCAF10, IFT38, CCR2, STX7, FGL2, SERPINA5

Column: pcbi.1005633.s004.xlsx-Table_S2-Unnamed_231
Caption: different, e.g., there were 1553 sDNB genes for adult s7, 696 for adult s5 (**S2 Table**)  sDNB and early-warning signals based on single sample.(XLSX)  Click here for additional data file
Genes (9): UBA7, PSMB9, MSRB1, FCF1, TLR8, FCGR2B, L2HGDH, CYBC1, PRC1

Column: pcbi.1005633.s004.xlsx-Table_S2-Unnamed_232
Caption: different, e.g., there were 1553 sDNB genes for adult s7, 696 for adult s5 (**S2 Table**)  sDNB and early-warning signals based on single sample.(XLSX)  Click here for additional data file
Genes (9): CLEC2D, PLAAT4, IL1B, CARD9, PARP12, IGFBP3, FOLR2, ZNF430, IFIT5

Column: pcbi.1005633.s004.xlsx-Table_S2-Unnamed_233
Caption: different, e.g., there were 1553 sDNB genes for adult s7, 696 for adult s5 (**S2 Table**)  sDNB and early-warning signals based on single sample.(XLSX)  Click here for additional data file
Genes (9): ZNF22, CD55, FYB1, CD48, SOX4, MYL2, KDELR2, CCR2, ENPP2

Column: pcbi.1005633.s004.xlsx-Table_S2-Unnamed_234
Caption: different, e.g., there were 1553 sDNB genes for adult s7, 696 for adult s5 (**S2 Table**)  sDNB and early-warning signals based on single sample.(XLSX)  Click here for additional data file
Genes (9): FST, CDK5R1, RIPK1, BST2, TMEM123, VRK2, ETV6, LIMK2, TDRD7

Column: pcbi.1005633.s004.xlsx-Table_S2-Unnamed_235
Caption: different, e.g., there were 1553 sDNB genes for adult s7, 696 for adult s5 (**S2 Table**)  sDNB and early-warning signals based on single sample.(XLSX)  Click here for additional data file
Genes (9): RAB33B, SELENOP, HERC5, SLC37A1, MAFB, MILR1, ACOT9, SCARB2, CDK5

Column: pcbi.1005633.s004.xlsx-Table_S2-Unnamed_236
Caption: different, e.g., there were 1553 sDNB genes for adult s7, 696 for adult s5 (**S2 Table**)  sDNB and early-warning signals based on single sample.(XLSX)  Click here for additional data file
Genes (9): RIPK1, HBE1, APOBEC3B, TXN, HS3ST1, NMI, GPR52, BMP2, AP1S1

Column: pcbi.1005633.s004.xlsx-Table_S2-Unnamed_237
Caption: different, e.g., there were 1553 sDNB genes for adult s7, 696 for adult s5 (**S2 Table**)  sDNB and early-warning signals based on single sample.(XLSX)  Click here for additional data file
Genes (9): OASL, LY96, NIP7, EGLN1, CISH, SECTM1, TPX2, CHMP5, CNDP2

Column: pcbi.1005633.s004.xlsx-Table_S2-Unnamed_238
Caption: different, e.g., there were 1553 sDNB genes for adult s7, 696 for adult s5 (**S2 Table**)  sDNB and early-warning signals based on single sample.(XLSX)  Click here for additional data file
Genes (9): RPL24, MAGEA11, SLC7A7, GDF3, SMUG1, MAP3K7CL, GASK1B, CHRM4, RIF1

Column: pcbi.1005633.s004.xlsx-Table_S2-Unnamed_239
Caption: different, e.g., there were 1553 sDNB genes for adult s7, 696 for adult s5 (**S2 Table**)  sDNB and early-warning signals based on single sample.(XLSX)  Click here for additional data file
Genes (9): SATB2, HNRNPH2, ZEB2, UPP1, EDEM2, NLRP3, ADAM10, OAS2, HEG1

Column: pcbi.1005633.s004.xlsx-Table_S2-Unnamed_240
Caption: different, e.g., there were 1553 sDNB genes for adult s7, 696 for adult s5 (**S2 Table**)  sDNB and early-warning signals based on single sample.(XLSX)  Click here for additional data file
Genes (9): TMEM50B, ADAP2, DNAJA1, AIM2, DNASE1, ARSB, CGA, IFIT1, SNTB1

Column: pcbi.1005633.s004.xlsx-Table_S2-Unnamed_241
Caption: different, e.g., there were 1553 sDNB genes for adult s7, 696 for adult s5 (**S2 Table**)  sDNB and early-warning signals based on single sample.(XLSX)  Click here for additional data file
Genes (9): ZKSCAN1, RMND1, TRIM23, SLC6A5, FABP1, DLG2, MAD2L1BP, TASL, CHST12

Column: pcbi.1005633.s004.xlsx-Table_S2-Unnamed_242
Caption: different, e.g., there were 1553 sDNB genes for adult s7, 696 for adult s5 (**S2 Table**)  sDNB and early-warning signals based on single sample.(XLSX)  Click here for additional data file
Genes (9): ZWILCH, GPC4, FAS, MTHFD2L, DUSP6, ANOS1, CBR1, APOL3, MAP2

Column: pcbi.1005633.s004.xlsx-Table_S2-Unnamed_243
Caption: different, e.g., there were 1553 sDNB genes for adult s7, 696 for adult s5 (**S2 Table**)  sDNB and early-warning signals based on single sample.(XLSX)  Click here for additional data file
Genes (9): SLC1A4, CTSS, AKIP1, HOXD1, KIAA0319L, IFI44L, PRSS3, TOR3A, AKAP11

Column: pcbi.1005633.s004.xlsx-Table_S2-Unnamed_244
Caption: different, e.g., there were 1553 sDNB genes for adult s7, 696 for adult s5 (**S2 Table**)  sDNB and early-warning signals based on single sample.(XLSX)  Click here for additional data file
Genes (8): CNIH4, MS4A4A, ATF5, VNN2, STC2, QKI, LGALS3BP, PRORP

Column: pcbi.1005633.s004.xlsx-Table_S2-Unnamed_245
Caption: different, e.g., there were 1553 sDNB genes for adult s7, 696 for adult s5 (**S2 Table**)  sDNB and early-warning signals based on single sample.(XLSX)  Click here for additional data file
Genes (9): PSMA2, S100A9, IGF2BP3, PSMA6, BBS7, PLA2G7, SRGAP2, NUDT15, SAMD9

Column: pcbi.1005633.s004.xlsx-Table_S2-Unnamed_246
Caption: different, e.g., there were 1553 sDNB genes for adult s7, 696 for adult s5 (**S2 Table**)  sDNB and early-warning signals based on single sample.(XLSX)  Click here for additional data file
Genes (9): IFIT2, TPRKB, WARS1, TOR1B, DAPP1, JCHAIN, POLR2K, TMED9, YIF1A

Column: pcbi.1005633.s004.xlsx-Table_S2-Unnamed_247
Caption: different, e.g., there were 1553 sDNB genes for adult s7, 696 for adult s5 (**S2 Table**)  sDNB and early-warning signals based on single sample.(XLSX)  Click here for additional data file
Genes (9): AGT, MTHFD2, RTL10, CCR1, ZFY, ZNF345, CALCOCO2, SLA, CEBPA

Column: pcbi.1005633.s004.xlsx-Table_S2-Unnamed_248
Caption: different, e.g., there were 1553 sDNB genes for adult s7, 696 for adult s5 (**S2 Table**)  sDNB and early-warning signals based on single sample.(XLSX)  Click here for additional data file
Genes (8): MX1, PHACTR2, NDUFB2, RELN, ZNF200, SP110, CHIC2, RAB8B

Column: pcbi.1005633.s004.xlsx-Table_S2-Unnamed_249
Caption: different, e.g., there were 1553 sDNB genes for adult s7, 696 for adult s5 (**S2 Table**)  sDNB and early-warning signals based on single sample.(XLSX)  Click here for additional data file
Genes (9): SNX13, FRK, IFI6, OAS2, RIF1, NUSAP1, C9orf78, SMG1, EPHB2

Column: pcbi.1005633.s004.xlsx-Table_S2-Unnamed_250
Caption: different, e.g., there were 1553 sDNB genes for adult s7, 696 for adult s5 (**S2 Table**)  sDNB and early-warning signals based on single sample.(XLSX)  Click here for additional data file
Genes (9): IFI6, RUBCN, NRN1, SEMG2, NAGA, FEM1C, TCN2, TPT1, DSC1

Column: pcbi.1005633.s004.xlsx-Table_S2-Unnamed_251
Caption: different, e.g., there were 1553 sDNB genes for adult s7, 696 for adult s5 (**S2 Table**)  sDNB and early-warning signals based on single sample.(XLSX)  Click here for additional data file
Genes (9): ISG15, CAT, KCTD5, NLRP3, ATP1B1, IGFLR1, P2RY14, KANSL1L, TRIM22

Column: pcbi.1005633.s004.xlsx-Table_S2-Unnamed_252
Caption: different, e.g., there were 1553 sDNB genes for adult s7, 696 for adult s5 (**S2 Table**)  sDNB and early-warning signals based on single sample.(XLSX)  Click here for additional data file
Genes (9): DRAP1, HERC5, AIM2, NECAP1, COXFA4, RAB32, PLAUR, GCH1, HTATIP2

Column: pcbi.1005633.s004.xlsx-Table_S2-Unnamed_253
Caption: different, e.g., there were 1553 sDNB genes for adult s7, 696 for adult s5 (**S2 Table**)  sDNB and early-warning signals based on single sample.(XLSX)  Click here for additional data file
Genes (9): NUDT3, IRF2, TRIM38, ATP1B3, RP2, SNX2, SCD, NDUFA5, FYB1

Column: pcbi.1005633.s004.xlsx-Table_S2-Unnamed_254
Caption: different, e.g., there were 1553 sDNB genes for adult s7, 696 for adult s5 (**S2 Table**)  sDNB and early-warning signals based on single sample.(XLSX)  Click here for additional data file
Genes (9): PLK2, DNASE1, RAB8B, TNNT1, PRPF39, ETV6, PIN1, CCDC9, TLR7

Column: pcbi.1005633.s004.xlsx-Table_S2-Unnamed_255
Caption: different, e.g., there were 1553 sDNB genes for adult s7, 696 for adult s5 (**S2 Table**)  sDNB and early-warning signals based on single sample.(XLSX)  Click here for additional data file
Genes (9): USP25, MSRB1, APOBEC3A, GDI2, LRRC15, KRT18, ICAM1, LGALS3BP, NDUFAF7

Column: pcbi.1005633.s004.xlsx-Table_S2-Unnamed_256
Caption: different, e.g., there were 1553 sDNB genes for adult s7, 696 for adult s5 (**S2 Table**)  sDNB and early-warning signals based on single sample.(XLSX)  Click here for additional data file
Genes (9): TRIM21, IL15, TNFAIP6, RHBDF2, SEPHS2, TMEM156, SAMHD1, TFRC, KCTD14

Column: pcbi.1005633.s004.xlsx-Table_S2-Unnamed_257
Caption: different, e.g., there were 1553 sDNB genes for adult s7, 696 for adult s5 (**S2 Table**)  sDNB and early-warning signals based on single sample.(XLSX)  Click here for additional data file
Genes (9): MAT2B, GCNT1, RAD51B, ISG20, IFITM3, SERPIND1, MYOF, IFT56, TUSC2

Column: pcbi.1005633.s004.xlsx-Table_S2-Unnamed_258
Caption: different, e.g., there were 1553 sDNB genes for adult s7, 696 for adult s5 (**S2 Table**)  sDNB and early-warning signals based on single sample.(XLSX)  Click here for additional data file
Genes (9): SNF8, IFI6, LAP3, PSMB8, TFG, TFPI, AHCY, CLDND1, NOS1AP

Column: pcbi.1005633.s004.xlsx-Table_S2-Unnamed_259
Caption: different, e.g., there were 1553 sDNB genes for adult s7, 696 for adult s5 (**S2 Table**)  sDNB and early-warning signals based on single sample.(XLSX)  Click here for additional data file
Genes (9): LMO2, HERC6, SP100, H3-4, SPATS2L, LMO4, PPP2R3C, RRM1, CHTOP

Column: pcbi.1005633.s004.xlsx-Table_S2-Unnamed_260
Caption: different, e.g., there were 1553 sDNB genes for adult s7, 696 for adult s5 (**S2 Table**)  sDNB and early-warning signals based on single sample.(XLSX)  Click here for additional data file
Genes (9): BAK1, YPEL5, CCT2, PARP12, MILR1, POLE3, SLC37A1, CHD1, S100A12

Column: pcbi.1005633.s004.xlsx-Table_S2-Unnamed_261
Caption: different, e.g., there were 1553 sDNB genes for adult s7, 696 for adult s5 (**S2 Table**)  sDNB and early-warning signals based on single sample.(XLSX)  Click here for additional data file
Genes (9): SAT1, TNFRSF14, RBX1, THBS2, H2AC13, RBM3, CCL7, CPEB3, RASGRP3

Column: pcbi.1005633.s004.xlsx-Table_S2-Unnamed_262
Caption: different, e.g., there were 1553 sDNB genes for adult s7, 696 for adult s5 (**S2 Table**)  sDNB and early-warning signals based on single sample.(XLSX)  Click here for additional data file
Genes (9): GPD2, PGK1, SERPING1, UQCR10, DNAJC7, USP25, MX2, TGS1, JAK2

Column: pcbi.1005633.s004.xlsx-Table_S2-Unnamed_263
Caption: different, e.g., there were 1553 sDNB genes for adult s7, 696 for adult s5 (**S2 Table**)  sDNB and early-warning signals based on single sample.(XLSX)  Click here for additional data file
Genes (9): CYBB, TCF7L1, PIM2, PDE4B, DHRS2, H3-4, DDX60, SDHC, FAM174C

Column: pcbi.1005633.s004.xlsx-Table_S2-Unnamed_264
Caption: different, e.g., there were 1553 sDNB genes for adult s7, 696 for adult s5 (**S2 Table**)  sDNB and early-warning signals based on single sample.(XLSX)  Click here for additional data file
Genes (9): IFIT5, KIF1C, GNA11, PMAIP1, NMI, GCLC, SASH1, LMO2, FARP1
